Paper: PMC4803620
Source: Rummagene, which extracts columns of genes from supplementary tables. Genes are given as human symbols even where the study used another organism, and not in the table's order.

Column: v1.xml-Table_1-Gene
Genes (9): PPP2R5A PPP2R1B PPP2R5C PPP2R1A PPP2R2C PPP2R2B PPP2R2A PPP2CA PPP2R5E
